Source: Rummagene, which extracts columns of genes from supplementary tables. Genes are given as human symbols even where the study used another organism, and not in the table's order.

Genes (7): GAPDH, HK2, LDHA, LTBP2, MYC, PKM, SLC2A1
Column: 12672_2025_Article_4005.nxml-Table_1-Target

Paper: PMC12748478
